Source: Rummagene, which extracts columns of genes from supplementary tables. Genes are given as human symbols even where the study used another organism, and not in the table's order.

Genes (8): MYH6, PDK4, MDH1, GOT1, PAH, FOS, ATF3, EGR1
Column: ajas-18-0718.nxml--Gene
Caption: for 30 s, 40 cycles. The specific primers used for qRT-PCR are shown in **Table 1**  Primer sequences of eight differentially expressed genes and 18S rRNA used in quantitative real-time polymerase chain reactionPAHGOT1MDH1EGR1MYH6FOSATF3PDK418S rRNA

Paper: PMC6599955
